Source: Rummagene, which extracts columns of genes from supplementary tables. Genes are given as human symbols even where the study used another organism, and not in the table's order.

Genes (9): ALDH3A1, BPIFA1, BPIFB1, GSTA1, KRT14, MSMB, S100A8, SAA1, SLPI
Column: main.nxml-Table_2-Gene; mmc2.xlsx-SignificantlyChanged_TwoorMore-Unnamed_3

Genes (9): AGR3, GSTA2, HSPA6, KRT13, KRT14, LY6D, SCGB1A1, STATH, TPPP3
Column: mmc2.xlsx-SignificantlyChanged_TwoorMore-Unnamed_11

Genes (45): AGR3, ALDH1A1, APOE, AREG, BPIFB1, CA2, CAPS, CFAP276, CITED4, CLDN8, COL8A1, COXFA4L2, CYP26A1, ECM1, EDN1, EFHD2, FOXQ1, GJA1, GJB3, GJB5, GJB6, GPNMB, GPX3, GSTA1, IGFL1, IL1B, LAMA3, LGALS7, LMTK3, MMP10, MT2A, MYH9, NDRG1, NRIP1, NUDT1, PDLIM4, PIERCE1, SERPINB2, SPRR1B, TFPI2, TM4SF1, TMEM45A, TPPP3, TUBA4A, UPK1B
Column: mmc2.xlsx-Basal-Unnamed_1

Genes (10): ATP12A, BPIFA1, BPIFB1, CLDN4, CXCL1, CXCL8, MSMB, S100A8, SCGB1A1, SERPINB3
Column: mmc2.xlsx-Basal-Unnamed_15

Genes (70): AHNAK, AZGP1, AZIN1, BCAM, BTG2, C21orf58, CAPSL, CCDC146, CCDC78, CCL15, CFAP157, CFAP276, CFAP45, CFAP52, CFAP73, CIMIP2B, CLXN, COPRS, COXFA4L3, DNAH5, DNAH6, DSP, ECT2L, EFCAB10, ENKUR, ERICH3, FAM216B, FANK1, GALNT5, GSTA2, HBB, HLA-DRB1, HSPBP1, IFT27, IFT74, IFTAP, IGFBP5, ITPR2, KRT13, KRT4, LDLRAD1, LGALS7B, LRRC23, LXN, LYPD2, MDK, MGST1, MNS1, OMG, PIERCE1, RIPOR2, ROPN1L, RRAD, RSPH3, RSPH4A, S100A2, S100A7, SAXO2, SERPINB2, SLURP2, SPA17, SPAG8, SPRR1B, SYT8, TMPRSS11E, TSPAN19, UBXN10, WDR38, WDR54, ZMYND10
Column: mmc2.xlsx-DifferentiatingBasal-Unnamed_1

Genes (68): ALDH1A1, AREG, CALML4, CAVIN1, CCDC146, CCDC170, CCDC39, CCDC80, CDH3, CDKN3, CENPN, CFAP126, CFAP157, CFAP300, CFAP45, CHST9, CIBAR2, CIMIP1, CLCA4, CNTNAP2, COL17A1, COXFA4L3, CP, CRIP1, DNAH5, DNALI1, DYDC2, DYNLRB2, DYNLT4, EBP, ECM1, ECT2, EDN1, EFHC1, ENKUR, FAM216B, FAM229B, GALNT5, GBP6, GPNMB, IFI27, KLK8, KRABD1, KRT4, LDLRAD1, LYPD2, MORN2, OMG, PCSK1N, PHLDA3, RAC2, RANGAP1, RSPH1, S100A7, S100P, SAA2, SAXO2, SERPINB2, SNTN, SPAG6, SPMIP6, SYNE1, TMEM190, TPM2, TPPP3, TRIM7, TUBA1A, ZNF487
Column: mmc2.xlsx-CyclingBasal-SV317

Genes (113): AGR3, AHNAK2, ALDH1A3, ALDH3A1, ANKRD66, ANKUB1, ARHGDIB, BASP1, BPIFA1, BPIFB1, C11orf97, C6, CAPSL, CCDC74A, CCDC78, CCDC80, CCND1, CD164L2, CEP126, CFAP107, CFAP126, CFAP141, CFAP144, CFAP210, CFAP298, CFAP299, CFAP300, CFAP90, CFAP95, CIBAR2, CIMAP1B, CITED4, CKB, CRABP2, CRACDL, CRCT1, DDIT4, DHRS9, DNAH11, DNAH5, DRC12, DTHD1, DYNC2H1, DYNLRB2, DYNLT2B, EFHD2, ERICH3, FHAD1, GAPDH, GDF15, GPC1, GPRC5A, GSTA1, HLA-DPA1, ID1, IGFBP5, IGFBP6, ITGB1, JPT1, KIF9, KRT14, KRT17, KRT19, KRT23, KRT4, KRT7, LACTB2, LDHA, LRRC46, LRRC71, LYPD2, MACC1, MOK, MSMB, MYL9, NME2, PDLIM4, PLA2G10, POLR2I, PRR7, RAN, ROPN1L, RPL29, RPL7A, RPS17, RPS2, RPS23, RPS3, RSPH1, S100A16, S100A2, S100A8, SAA1, SAA2, SCGB1A1, SERPINA3, SERPINB1, SERPINB3, SLPI, SPEF2, STK17A, STOML3, SYNE1, TIPE1, TPPP3, TRIP13, TSPAN19, TUBA4B, UCP2, VPS13D, WDR38, WDR54, WFDC2
Column: mmc2.xlsx-Cilia-SV317

Genes (5): ALDH3A1, GSTA1, GSTA2, MSMB, MT2A
Column: mmc2.xlsx-Cilia-SV412

Genes (81): AGR3, ALDH1A1, APOE, AQP5, ARL4D, ARTN, C12orf75, CCDC80, CEACAM5, CEACAM6, CEP126, CES1, CFAP276, CFAP45, CFAP53, CFAP95, CIBAR2, CIMAP1B, CIMAP3, CIMIP1, CITED4, CKB, COXFA4L3, CXCL8, CYP26A1, DEFB1, DNAAF1, DNAH5, DNAI4, DNALI1, DPCD, DYNLRB2, DYNLT2B, ECM1, EFHC1, ENKUR, EPAS1, FAM216B, GABRP, GALNT5, GON7, HLA-DRB1, HOATZ, IFT22, ISG20, IVL, KLK7, LRRC46, LRRIQ1, LY6D, MALL, MORN2, MORN5, MS4A8, MSMO1, NCCRP1, NFKBIA, NUCB2, OAS1, OMG, PIERCE1, PPIL6, PRSS3, RDH10, RP1, S100A8, SAA1, SCEL, SNTN, SPA17, SPMIP6, SPRR2A, SPRR3, SYNE1, TEKT1, TMEM190, TPPP3, TSPAN19, VAMP5, WDR54, ZMYND10
Column: mmc2.xlsx-KRT13-Unnamed_1

Genes (9): CCL20, HOPX, KRT14, KRT6B, LY6D, PI3, SAA1, SPRR1B, SPRR2D
Column: mmc2.xlsx-KRT13-Unnamed_15

Genes (10): BPIFA2, C3, CAPN13, KLK10, KLK12, KLK13, KRT7, SCGB1A1, SERPINA3, STATH
Column: mmc2.xlsx-Secretory-SV317

Genes (19): ANXA1, BPIFA1, BPIFA2, BTG3, CCND1, CD151, CEACAM5, CFD, COXFA4L3, IFIT3, KRT23, KRT7, LMTK3, MSMB, PHLDA2, S100A8, TNFRSF12A, VAMP5, ZG16B
Column: mmc2.xlsx-STATH-SV317

Genes (51): ACTB, ALDH1A3, ANKRD1, ANXA1, ANXA2, ANXA3, ARHGDIB, ARPC2, BPIFA1, BPIFA2, BPIFB1, CCND1, CDC42EP3, CDH6, CDKN1A, CEACAM6, CST6, EDN1, ETHE1, F3, FBLN1, FHL2, GDF15, HSPB1, ID3, IL18, JUP, KRT23, LACTB2, MSMB, MYL9, NME2, PFN1, PI3, PMEPA1, PTMS, RBP1, S100A10, S100A2, S100A8, SLC2A1, SLPI, SOX4, STK17A, STMN1, TFPI2, TM4SF1, TMSB4X, TP53I3, TPI1, TPM1
Column: mmc2.xlsx-ImmatureSecretory-SV317

Genes (6): IL1B, KRT14, KRT6A, PLAT, SPRR1B, STATH
Column: mmc2.xlsx-Goblet-SV412

Genes (24): ATP1B3, B4GALT5, BATF3, BST2, CCDC180, CDKN1C, CENPH, CP, CXCL1, EZH2, H2AX, HMMR, KIFC1, MUC15, PTN, SLURP2, STATH, TCN1, TFCP2L1, TGM2, TP53I3, TPM1, TUBB, WNT4
Column: mmc2.xlsx-FOXN4-SV317

Genes (86): ACTB, ACTG1, AGR2, AGR3, AKAP14, ANKUB1, ANXA3, APOD, AQP3, ARHGAP18, ARHGDIB, ARPC2, B9D1, BPIFB1, C12orf75, CALML4, CARS1, CCDC33, CCDC78, CCN1, CDC42EP3, CDKN1A, CFAP184, CFAP263, CIBAR2, CNTRL, COPRS, CRCT1, CSPP1, DRC9, DTHD1, DYDC2, DYNC2I1, DZIP3, EFCAB10, ENDOG, F3, FAM216B, FBLN1, FILIP1, GDF15, GPRC5A, HES1, HLA-DRA, HMGB3, HYDIN, IFT74, IFT81, KIF9, KRT17, KRT23, KRT7, LACTB2, LCN2, LRRC23, METRN, MYL9, NME2, PDLIM1, PFN1, PLA2G10, POLR2I, PPP1R42, PRSS23, RPL12, RPS17, RPS23, RPS3, RRAD, RSPH3, RSPH9, S100A2, SAXO2, SERPINB2, SLURP2, SMIM22, SOX4, SPAG6, STOML3, TAGLN, TNFRSF12A, TNNC1, TUBA1B, TUBA4B, UCP2, VPS13D
Column: mmc2.xlsx-ImmatureCilia-SV317

Genes (71): ADAM12, ADM, B4GALT5, BCL11A, BIRC3, CA12, CACNB4, CAV1, CAVIN2, CCL20, CENPE, CEP55, CLCA4, CNTNAP2, CSRP2, CXCL8, CYP2B6, DAPL1, DSC3, EDN1, EGR3, FABP5, FEZ1, FOSB, FOXM1, GCNT3, GJB2, GSTA2, H1-5, H2AC11, HAS3, HBB, HBEGF, HLA-DPB1, HLA-DRB5, HNMT, HSPA6, IFITM10, IQGAP2, KRT13, KRT14, KRT5, KRT6A, LGALS7, LXN, MKI67, MXRA5, NCCRP1, NRARP, NUSAP1, PHLDA1, POGLUT3, PRC1, PRDM1, PZP, RAB7B, S100P, SACK1A, SERPINB4, SERPINF1, SGO2, SLC20A1, SRD5A2, TEKT4, TF, TNNT3, TRAF3IP3, VCAN, WDR93, ZMYND12, ZNF474
Column: mmc2.xlsx-SAACilia-SV410

Genes (7): EGLN3, GSTA2, HSPA6, IGFBP7, ISG15, RHOV, S100A9
Column: mmc2.xlsx-SAACilia-SV412

Genes (100): AGR3, AK7, ALDH3B1, ARMC3, BASP1, BBOF1, BPIFA1, BPIFB1, C11orf97, CAPS, CCDC146, CCDC170, CCDC39, CCDC80, CFAP126, CFAP144, CFAP263, CFAP276, CFAP298, CFAP43, CFAP53, CFAP90, CHST9, CIMAP1B, CIMAP3, CIMIP1, CLXN, CRACDL, CRIP1, CTSC, CXCL17, DNAH12, DNAH5, DNAI4, DNAI7, DPCD, DSP, DTHD1, ERICH3, FAM81B, FHAD1, FOLR1, GRN, HLA-DRB1, HOATZ, HSP90AA1, HSPH1, IFT38, IGFBP2, IGFBP6, IGFBP7, IK, ITGA2, KRT13, KRT14, KRT4, KRT5, KRT6A, LCN2, LRRIQ1, LXN, MDK, MGST1, MLF1, MORN2, MORN5, MSMB, NUCB2, NUDC, PCM1, PFN1, PIERCE1, PLAC8, PRSS22, RFX3, RRAD, RSPH1, RSPH4A, S100A14, S100A2, SCGB1A1, SLPI, SNTN, SPA17, SPAG1, SPAG6, SPINK5, SPMIP6, STATH, TEX9, TMEM190, TMEM232, TPPP3, TTC29, TUBA1A, TUBB4B, TXNDC17, UCP2, VMO1, ZMYND10
Column: mmc2.xlsx-Diffcilia-SV317

Genes (26): AGR3, ARL6IP1, C2orf81, CCN1, CCNA1, CEP290, CPD, CYP4B1, DENND6B, ECRG4, FBXO32, IQGAP2, KRT13, KRT14, MT3, MYB, MYL9, MYLK, NEK2, RPL39L, S100A8, SLPI, STEAP4, TIMP2, TOGARAM2, VSTM2L
Column: mmc2.xlsx-Diffcilia-SV412

Paper: PMC10879780
